Paper: PMC8493863 (part 1 of 2)
Source: Rummagene, which extracts columns of genes from supplementary tables. Genes are given as human symbols even where the study used another organism, and not in the table's order.

Column: JEM_20210915_DataS3.xlsx-32_78_vs_NP-ID
Caption: at most other time points before diagnosis were very low (Fig. 4 C and **Data S3**)  shows the Zak corrected DEG lists shown in Fig. 4 C  Click here for additional data file
Genes (75): CD274 FCRL2 ZSCAN18 S1PR3 DPCD BLNK TCN2 STAT1 CA1 DRC8 RIOK3 ZNF607 SMIM24 PARP9 SYT15 APOL6 HPR GPR19 OSBP2 OSBPL10 LOC124904411 BATF2 SEL1L3 GBP2 BPGM FBXO9 TMEM150B GBP1 GLRX5 FSTL4 SECTM1 PDCD1LG2 XK SCN2B MLKL HEMGN ZNF285 TAP1 CETP SEPTIN4 UBB OR7D2 C17orf100 FOSB SLC17A9 TGM2 GYPA SMIM11 EML6 CIMAP1B BNIP3L TRIM56 GMPR RIMBP2 BBOF1 SCARF1 GBP5 SERPING1 FCRLA NR4A1 LIPM PSTPIP2 DDX55 YPEL4 RAB13 ANKRD22 FCGR1A MS4A1 COBLL1 BLK P2RY10 APOL1 UBE2L6 HAGH FCRL5

Column: JEM_20210915_DataS3.xlsx-32_78_vs_NP-Symbol
Caption: at most other time points before diagnosis were very low (Fig. 4 C and **Data S3**)  shows the Zak corrected DEG lists shown in Fig. 4 C  Click here for additional data file
Genes (74): RIOK3 XK PSTPIP2 TMEM150B FCRLA FCRL2 MLKL BLNK GMPR COBLL1 FCGR1A UBB STAT1 ZNF285 FBXO9 PARP9 TCN2 LIPM SERPING1 CETP C17orf100 GLRX5 DDX55 HAGH FSTL4 GBP2 SCARF1 BNIP3L GBP5 UBE2L6 BBOF1 YPEL4 ZSCAN18 BLK MS4A1 SLC17A9 SYT15 DPCD DRC8 NR4A1 CIMAP1B TAP1 HEMGN SEPTIN4 OR7D2 SMIM11 TGM2 CD274 ZNF607 S1PR3 SECTM1 SCN2B CA1 APOL6 ANKRD22 RAB13 FCRL5 P2RY10 SEL1L3 GBP1 GYPA FOSB SMIM24 GPR19 OSBP2 BATF2 TRIM56 APOL1 OSBPL10 BPGM RIMBP2 PDCD1LG2 HPR EML6

Column: JEM_20210915_DataS3.xlsx-181_250_vs_NP-ID
Caption: at most other time points before diagnosis were very low (Fig. 4 C and **Data S3**)  shows the Zak corrected DEG lists shown in Fig. 4 C  Click here for additional data file
Genes (790): TMEM170A MCAM PRMT7 MGAT3 CAMK2D ESD P2RY14 ARL8B SFT2D2 RAB39A ME2 RAB10 SRRT MSTO1 UBQLN2 CHD3 C5orf22 PLCG1 ZNF335 VPS52 GK CEP162 MAT2B CPEB3 CCDC78 LONP1 SPTAN1 CETP UBE2L6 ERCC2 SERPING1 TAF1C CD44 DESI1 CD36 ZNF692 SLC71A1 POLE RIGI PIN1 PSTPIP2 LRRC8A SLC6A12 RAB3IL1 RUFY4 PRRG4 SLC29A1 CYBB DMAP1 NEK8 EIF4E3 SAMHD1 PIK3AP1 NOP56 TFEC RASAL3 SEMA6C RAB12 DERA GIMAP4 TOR1AIP1 ATF3 SLC25A45 POLRMT PPA1 SMCO4 GPBP1 LAMA5 RUSF1 ARL6IP4 SLC66A3 RNF217 RASGRP2 GBP1 RNF115 SRBD1 APOL1 LUC7L PLEKHA3 CAPN10 PCOLCE SCRN2 IL27 MTMR11 LMBR1 PTP4A1 MMP11 ILF3 SAMD4A CD59 PHRF1 NPTN KRI1 FAM8A1 SAPCD1 ANKRD13B KIF22 GASK1B WSB1 FCSK CDC42SE2 EIF2AK2 DDX27 SMN1 WARS1 NT5C3A SIAE MLKL AXIN1 EVL CAV2 NDOR1 CEACAM1 VCPIP1 TASL C1orf162 PPP2R5E SIN3B PIDD1 DTX3L C2 PCED1A COL11A2 KDSR PPP2CA IRAK4 CCDC136 SGTB FYB1 AP1G2 C6orf62 DDX60L GBP4 JUN TECPR1 CEP250 TMC6 ASB16 IDH1 SCRIB DCHS1 RAB20 GIPR STAT2 PPARG LIME1 SLC26A8 NUB1 APOL6 HECA ZC3HAV1 UGP2 LACTB PKD1 CASP5 TM9SF2 ZFP41 THAP8 BMP3 RNF13 RIPK2 MAPK14 TMEM167B SAR1A ATG4B CACNA1E KCNJ2 MARCHF5 ZNF598 IL15RA SEMA4C STX12 ETV6 SPART TMEM33 USP25 TRIM25 ACOD1 RECQL4 FAM241A STARD9 YJEFN3 EML2 HCAR2 PLEC DIS3L2 AIM2 FAAH RAB14 CTBS TRMT1 HAGHL UCKL1 CTSO LLPH VILL EAF1 PRXL2B CLEC6A DLGAP3 AQP1 POLG ATL3 SGSM3 TBC1D16 AKAP17A ARHGEF18 CHMP2B EXOC1 P4HTM VRK2 IZUMO4 SLAMF8 DCAF10 IFIT2 CRELD1 TMEM59 SCARB2 LHFPL2 CSNK1E PSMD6 AIG1 DUS1L SORT1 HEMK1 ZNF263 PTOV1 NEXN MMP8 CDAN1 ANKS3 SIAH2 S1PR3 ZDHHC2 SNAPC4 CDHR5 SSR1 EVI5L AKAP8L LMTK2 FBLN2 CFAP410 DSG2 C12orf76 BRSK2 EIF2B5 DISC1 MCTP1 FAM193B MORF4L1 ZC3H7B RBM19 GPS1 POLB IFIH1 SECTM1 PHACTR2 PAFAH1B2 TAP1 GSTO1 ABCC10 AK4 KPNA4 TENT2 CEP131 FASN MMGT1 ITGA10 EPG5 FADS3 MC1R HERC2 XRN1 LMNTD2 CXCL9 ANAPC2 TSC2 SCNN1D BRICD5 IFI16 DPF3 CARD11 DIDO1 DGKZ TCN2 KLHL17 ANO7 IRF1 DDO SCYL2 WDR81 APPBP2 REEP3 CCDC85C GPS2 ATXN7 TRIM69 TRAFD1 SYTL1 HAUS5 PDE4B PRRT2 SDHD TNFSF13B CCNYL1 ETV7 GRINA CFAP97D1 TLR1 MAP3K10 RAB5A IL18 INTS11 TMEM87A MYO15B RHOT1 FCGR1A KCNJ15 C5 EPSTI1 NCOA7 BAIAP3 GCN1 TCF3 MXRA8 TDRD7 TRMU BAHD1 PAPOLG TYMP WDR90 DSE MAPK1IP1L PPP1R37 L3MBTL1 PIP5K1A FAM219B ACTR5 RECQL5 LGALS3BP IL15 CDC50A ARSB NISCH C9orf72 CXXC1 GALC TBC1D8B RPS6KB2 FAHD2A TCOF1 ZNF777 RUNDC3B SAMD9L DOCK4 CDC42BPG BCL10 OSBPL7 TJAP1 APOL2 TIFA DDX60 PSME2 SMCHD1 CHD1 OSTM1 AMDHD2 CENPT FBXL6 TMEM268 CARMIL2 VPS9D1 RAB13 YJU2B ALG12 ARK2N DAPP1 MIB2 SERP2 CNKSR1 APOL4 MUTYH PARP9 PARP14 ACSS1 TGM2 TAOK2 GCH1 CPLX2 LOC124904411 KYAT3 COL5A3 XYLT2 USP33 AKAP8 ZNF696 FEM1C CD1B PHTF1 CCR1 IGSF9B DGCR8 IL34 LYRM1 SP110 PYROXD2 PANK4 SEC22B ZNF200 TAP2 POLE2 ATAD3B STK3 RPTOR ATP6AP2 TBPL1 STOM EMC3 MTA1 DSCAML1 SLCO4A1 RAB1A FBXL5 DEGS1 BAZ1A PPP6C PITPNM1 TSN IGLL5 LAMP3 ITFG1 THOP1 STKLD1 CXCR5 INO80E CALCOCO2 PKN3 SUGP2 DPH7 NAB2 CCR2 NSUN3 TRIM56 FGL2 HCAR1 SLK MAPKBP1 YME1L1 MYBBP1A POLD1 IFIT3 KLHDC4 DGKD DPH2 THAP6 FBXO6 DCLRE1C FEZ2 HERPUD2 LENG8 CCNL2 CTSS TNFAIP6 FAM20A MYBPC2 DR1 NPC2 SPON1 SH2B1 TNFSF10 USP20 PCGF5 TRIM5 N4BP2L1 TDRD12 RSAD2 EEF1AKMT3 MEGF8 SFSWAP MAPK8IP3 RNF114 ACSL4 TCHP AEBP1 SEPTIN4 ALKBH6 SNX3 CCDC86 APOL3 ATP2A3 VHL RB1 JAK2 WDR6 COLEC12 RPAP3 PLXNA1 SBF1 DCT EFR3A NUPR1 ALKBH2 ZDHHC8 NEURL4 NDUFB5 LRRC14 ASB2 HIP1R CRISP3 SESTD1 MIA3 DRC8 ERP44 ZFP91 SRPK3 NBN CDK10 GNB4 POMT2 KYNU VAMP3 SMNDC1 GBP6 CDK16 GPR65 PABIR1 ACOT9 NRN1 VAMP5 SH3GLB2 RMI1 SLC17A5 SNX10 TUBGCP6 PPP6R2 RCVRN STK25 SAP30L SOCS1 HEBP1 NUMA1 TRIM38 SUDS3 MOB1A RSBN1 BLOC1S6 CCRL2 ATP13A1 BRF1 CD46 DDR1 PHGDH DCUN1D3 SDE2 CITED2 GLYCTK CARMIL3 SDHC TOR1AIP2 LAPTM4A TTC24 SUSD2 CROCC INCA1 RNASEL CEP164 STN1 AFF1 CASP4 BACC1 LIPM ARHGAP33 BATF2 AHR RBMXL1 TBC1D10A DNAJA2 TLR5 SERPINI2 CAD ABI1 PLSCR1 P3H1 TCAIM METTL9 CNOT12 MAFK PMPCA CIMAP1B LPCAT2 STX16 SCIMP TFG MAP3K14 SDC3 TBK1 FBXO10 EHMT2 GALNT3 UBE2K CYLD ZGPAT IGF2BP3 RABEP2 WASHC2A IFIT5 SPATA13 CACTIN MOGS KRT74 TRMT2A E4F1 ZNF76 GPR84 PIM1 INTS1 ZSCAN10 RCN1 MR1 SLC30A6 KCNMB1 PIF1 GDAP2 TRIM22 LYSMD2 NCAPH2 NOP2 PLXNA3 TCAF2 HSD17B11 RAB33B TANK JMJD7-PLA2G4B ATG3 FHIP2A ARL6IP5 NLN FRMD3 STAT1 LRRK2 JKAMP TRIM21 USP30 ANKZF1 FCGBP ATP1B1 TRIM41 ULK3 OR7D2 SLC17A9 GBP5 HS2ST1 PDCD1LG2 PTPN23 GRAMD1B SKP1 CGAS WIZ GK3 GALNT9 WFS1 TSACC OBSCN CASP1 BACH1 FZD5 C5orf15 ZAP70 PLA2G6 RPP14 ARHGEF5 HOXA2 SELENOF ANKRD22 DUSP3 NEIL1 TMC8 GBP2 SMIM14 MMS19 PILRB PPP2CB LRP5 COL6A2 SUN2 CORO2B GAL3ST1 CNIH4 SYVN1 ASPHD2 FSCN2 CXCL10 JPH3 SAT1 HHEX QTRT1 ATXN7L2 LAS1L ACAP3 DMXL2 MRPL44 MFSD1 MUS81 OLFM4 TRMT1L GPC1 FAS SDR39U1 ARHGEF1 ADPGK ALDH1A1 ANO8 CASP10 CALHM6 ERLIN1 LYPLA1 RRP1 MYH7B CD274 FLVCR2 ABCD4 CTC1 SMTNL1 TMED7 MSRB2 KIFC2 CREG1 DOT1L ZNF786 LCN12 UEVLD GBP3 SPPL2A SGSM2 GRIN3A UBE2D3 CNTLN TAF6 RAB11FIP3 WDFY1 LAP3 CLUH MYOF EXOC3L1 IL31RA ISYNA1 CSTF2 FHIP2B NDFIP1 CXCL11 BROX NPRL2 SFI1 ARLN FASTK TBC1D10C MYO1G DHRS9 SCARF1 MAMDC4 TP53I13 ITPR3 YIPF4 VARS2 BNIP2 DHX37 SNRNP70 TUT7 TOM1L1 CREBL2 RAB22A TIPRL MIGA2 CUL9 ENO3 SMPD3 ALOX15 TMEM161A CPVL CDK3 XIAP ZMYND10 DHX30 MAGT1 ADAMTS13 PDCD1 ZMIZ2 RTP4 TONSL SLC5A10

Column: JEM_20210915_DataS3.xlsx-181_250_vs_NP-Symbol
Caption: at most other time points before diagnosis were very low (Fig. 4 C and **Data S3**)  shows the Zak corrected DEG lists shown in Fig. 4 C  Click here for additional data file
Genes (788): ARHGEF18 FASN NDUFB5 SEMA6C ACSL4 AIM2 SFI1 KCNJ15 PCED1A USP30 BATF2 NUPR1 CXCL10 CUL9 APOL2 GLYCTK HEBP1 TMEM33 OLFM4 TRIM25 RNASEL DDX60 DSCAML1 PANK4 DLGAP3 FAAH PLEC LRRK2 CHD3 MAP3K14 TCN2 KLHL17 SLC30A6 MAPK1IP1L GALC CASP5 STK3 PPARG STX16 TMEM170A C1orf162 ZDHHC8 TRIM5 ZNF598 FADS3 UEVLD TRIM41 GBP5 CORO2B MR1 USP25 HEMK1 ZNF263 RCN1 KPNA4 C5orf15 SLC17A5 NCAPH2 FBXO10 SLC29A1 TNFSF10 TRIM22 UGP2 ACSS1 RAB10 AEBP1 RABEP2 APPBP2 DCHS1 ZMIZ2 VHL SAMHD1 DDR1 FGL2 ARL6IP5 OR7D2 ACAP3 GCN1 RAB22A N4BP2L1 DMAP1 PTPN23 TBC1D8B CDK10 CALCOCO2 SUDS3 ABCC10 MMGT1 YIPF4 CPVL C6orf62 CCDC85C ENO3 RPP14 NT5C3A ARLN MYH7B BMP3 MEGF8 SECTM1 CEP250 YJEFN3 PCOLCE LMTK2 SRPK3 MYO15B SFSWAP LUC7L ISYNA1 LONP1 COL5A3 FLVCR2 ARL8B MMP8 MYBPC2 NPTN TOR1AIP1 SPATA13 BAZ1A ARHGAP33 TMC8 TNFSF13B ARSB CREBL2 TRIM56 ATP2A3 MYOF AKAP8L SDHC DCLRE1C PDCD1LG2 NLN WDR81 SAT1 DDX60L TANK COL6A2 KRI1 SCNN1D SPPL2A OSTM1 RAB13 CTC1 SAMD9L PIN1 MAPKBP1 ITFG1 ACOT9 LHFPL2 TDRD12 SLC66A3 SPTAN1 MOB1A GPC1 POLB VPS52 SGSM3 TRIM21 LMNTD2 SEPTIN4 IL27 CSNK1E NOP56 LLPH XYLT2 EIF2B5 GBP1 RAB1A MMP11 RMI1 RUSF1 TMEM167B ADPGK DTX3L ZMYND10 POLG MSRB2 GALNT3 GDAP2 CASP1 AIG1 SDC3 CDAN1 THAP6 IDH1 PHTF1 RNF114 APOL4 L3MBTL1 NISCH CPLX2 INO80E CLUH INTS1 NOP2 ETV7 H2AC19 TMEM161A TAF6 CYBB MAT2B TMEM87A UBE2L6 TP53I13 RECQL5 ZFP41 WIZ P3H1 ARK2N ZNF777 DESI1 CCDC86 NAB2 TRAFD1 PRMT7 LGALS3BP FBXO6 BROX IFIT3 NDOR1 CROCC PPP2R5E MFSD1 SAMD4A TRMU XRN1 RBM19 TLR5 RAB11FIP3 STK25 STKLD1 BAHD1 NSUN3 POMT2 RTP4 CCR2 ITGA10 MAP3K10 PPP6C FAM20A CARMIL2 ZNF692 HERPUD2 JMJD7-PLA2G4B PSTPIP2 P2RY14 FASTK SSR1 CIMAP1B MCTP1 IL34 ERLIN1 CENPT ANO8 TM9SF2 ZSCAN10 MAPK14 SNX3 SEMA4C FAHD2A TASL NCOA7 TIFA NEXN TOM1L1 EAF1 VRK2 JUN RAB12 SP110 CAMK2D ASB16 EEF1AKMT3 EXOC3L1 RIGI IRF1 NPC2 PIK3AP1 KRT74 IGSF9B REEP3 ZNF76 LAS1L DPH7 CPEB3 ME2 PMPCA TECPR1 CD46 CXCL11 DDO SMNDC1 DMXL2 BAIAP3 TRMT1L HCAR1 PARP14 FZD5 UBE2D3 IZUMO4 ARL6IP4 CHMP2B HCAR2 CD44 S1PR3 LAP3 LRP5 FAS SLC71A1 HS2ST1 TBC1D10C CNIH4 ATP13A1 GRINA RAB20 MIA3 DR1 GAL3ST1 TAP2 EPSTI1 ATP1B1 XIAP MUS81 WDFY1 CDC42SE2 ERP44 ANKRD13B ZC3H7B TSN SLCO4A1 C9orf72 AXIN1 DCUN1D3 SIAH2 AKAP17A SMCHD1 POLE2 KYAT3 APOL3 ALG12 BRF1 ZNF335 ANO7 CDC42BPG ANKS3 BCL10 RSBN1 ESD VAMP5 ILF3 RAB39A RUNDC3B ABI1 ZDHHC2 GASK1B VCPIP1 FRMD3 PRRG4 RB1 RPAP3 PIM1 ATXN7 TCOF1 SLC5A10 TBC1D16 EVI5L STAT1 GPS2 TRIM69 THOP1 CRELD1 TMC6 PHGDH RAB33B MIGA2 CEACAM1 MMS19 ZGPAT ETV6 C5 DHRS9 CD274 MLKL ATP6AP2 NEIL1 LRRC14 HERC2 SNX10 KYNU SMN1 ZNF200 GIMAP4 RIPK2 SEC22B TUBGCP6 STAT2 TRMT1 LYSMD2 P4HTM ATG4B IL15 PPP1R37 RHOT1 PCGF5 ARHGEF1 DHX37 AMDHD2 SIN3B DCAF10 TAF1C CREG1 TSACC IFIT2 VPS9D1 RCVRN ALOX15 ATL3 ATXN7L2 PPP6R2 ASPHD2 RNF217 TBK1 MTMR11 RUFY4 EIF4E3 TCF3 RAB3IL1 ANKZF1 CXCR5 SGTB SDR39U1 TGM2 WASHC2A ASB2 RAB14 SMTNL1 SERPING1 FSCN2 NEK8 CALHM6 ZC3HAV1 E4F1 NDFIP1 MIB2 FHIP2A CHD1 EVL DPH2 MUTYH AQP1 NEURL4 NPRL2 NRN1 COLEC12 MSTO1 GBP2 TFG CEP131 APOL1 VAMP3 GALNT9 RAB5A CCR1 FCGR1A DNAJA2 MAPK8IP3 ACTR5 SCARB2 CTSO WDR6 SBF1 CARD11 ALDH1A1 TRMT2A TOR1AIP2 MAGT1 CETP RASGRP2 TAOK2 MC1R CSTF2 EPG5 PSMD6 DPF3 TYMP SCRN2 DGCR8 IFIT5 EHMT2 GPBP1 PLSCR1 HIP1R LENG8 PIP5K1A GPR65 SLC25A45 LRRC8A MAFK FAM8A1 TAP1 SLC26A8 FEZ2 TTC24 TBPL1 EMC3 TMEM59 GRIN3A FCSK JPH3 INTS11 AP1G2 DUSP3 FAM241A GNB4 TENT2 CEP164 RPTOR GK3 SCIMP SYTL1 DRC8 LCN12 CCNYL1 WSB1 GCH1 CD59 CCDC78 ACOD1 MGAT3 STARD9 SLK MRPL44 SCARF1 ANAPC2 SPON1 MARCHF5 AHR TJAP1 MYBBP1A TRIM38 PLEKHA3 TUT7 PHACTR2 MYO1G FEM1C RPS6KB2 INCA1 SNRNP70 UBE2K SORT1 SUGP2 HAUS5 PLA2G6 CEP162 SMCO4 WARS1 FBXL6 STX12 FBXL5 ATG3 PITPNM1 GBP3 TFEC HAGHL IL15RA TDRD7 DEGS1 IFIH1 CRISP3 GBP4 ATF3 DGKZ PABIR1 SELENOF GBP6 SLAMF8 VILL FAM219B LIME1 ZFP91 LACTB PIDD1 ANKRD22 PLCG1 C12orf76 DDX27 GRAMD1B SLC17A9 MORF4L1 DOCK4 MXRA8 NBN LAMP3 SGSM2 CCDC136 ALKBH2 PILRB GIPR ERCC2 BLOC1S6 PRRT2 ARHGEF5 TCAIM RECQL4 USP20 CTSS SKP1 PAPOLG STOM PYROXD2 TCHP BACH1 FCGBP PPA1 CDC50A MAMDC4 POLD1 KCNMB1 TIPRL IGF2BP3 PKD1 KIFC2 CFAP97D1 PIF1 DGKD KCNJ2 WDR90 DISC1 LIPM NUMA1 OSBPL7 PLXNA3 VARS2 PARP9 SAPCD1 YME1L1 POLE ALKBH6 PKN3 ZNF786 SAP30L JKAMP MTA1 SDHD ABCD4 CTBS RRP1 SESTD1 SIAE SOCS1 DERA SH3GLB2 CDK3 ZNF696 SCRIB DUS1L SRRT DSE UBQLN2 APOL6 OBSCN AFF1 DIS3L2 STN1 DSG2 FAM193B PDCD1 ZAP70 SNAPC4 CD36 CACTIN TONSL IL18 BRICD5 TNFAIP6 KLHDC4 ITPR3 MOGS FHIP2B RASAL3 RBMXL1 YJU2B DOT1L HSD17B11 CNOT12 PDE4B IFI16 PSME2 CASP10 KIF22 SYVN1 SERPINI2 UCKL1 DCT TCAF2 TLR1 LMBR1 LPCAT2 CNKSR1 CITED2 CGAS CXCL9 SDE2 EXOC1 TBC1D10A GSTO1 QTRT1 PTOV1 BRSK2 GK CAPN10 MCAM LAMA5 CDK16 DHX30 BACC1 USP33 PPP2CB LYPLA1 HOXA2 JAK2 HECA SUN2 CXXC1 POLRMT FYB1 GPR84 CASP4 CD1B SLC6A12 GPS1 SRBD1 TMEM268 THAP8 LAPTM4A PLXNA1 METTL9 SH2B1 C5orf22 PTP4A1 KDSR TMED7 SUSD2 LYRM1 TSC2 SFT2D2 COL11A2 CAD EML2 PPP2CA IL31RA SCYL2 RSAD2 RNF13 CDHR5 PAFAH1B2 CCNL2 WFS1 CAV2 EIF2AK2 SPART CCRL2 FBLN2 C2 HHEX NUB1 PRXL2B IGLL5 DAPP1 SMPD3 CACNA1E CYLD CFAP410 CARMIL3 SMIM14 DIDO1 EFR3A SERP2 CLEC6A SAR1A AK4 BNIP2 CNTLN RNF115 PHRF1 ADAMTS13 AKAP8 ATAD3B

Column: JEM_20210915_DataS3.xlsx-251_360_vs_NP-ID
Caption: at most other time points before diagnosis were very low (Fig. 4 C and **Data S3**)  shows the Zak corrected DEG lists shown in Fig. 4 C  Click here for additional data file
Genes (78): OAS1 TRIM22 SMTNL1 SECTM1 IFI6 SPATS2L SIGLEC1 EIF2AK2 APOL1 OAS3 GBP1 METTL17 IRF7 HERC5 IFIT1 CIMAP1B NTNG2 STAT1 DTX3L TRIM69 RUMY4 BATF2 MX1 TRIM38 ISG15 PARP9 DDX60L IFI44L CCL2 STAT2 IFI16 CCL8 TRIM56 SHISA5 UBE2L6 PARP14 IFIH1 IFIT3 TAP1 CACNA1E PLSCR1 CMPK2 TYMP RSAD2 OTOF CD274 DDX60 LIPM CFAP97D1 RIGI FCGR1A ZCCHC2 PML TOR1B GBP6 CCR1 EXOC3L1 ETV7 LOC124904411 LY6E IFI44 IFI35 GBP2 OASL FBXO6 SERPING1 IFIT2 PDCD1LG2 LAP3 EPSTI1 IFIT5 APOL6 SAMD9L RGPD4 MOB3C CETP EFHC1 HELZ2

Column: JEM_20210915_DataS3.xlsx-251_360_vs_NP-Symbol
Caption: at most other time points before diagnosis were very low (Fig. 4 C and **Data S3**)  shows the Zak corrected DEG lists shown in Fig. 4 C  Click here for additional data file
Genes (77): TRIM56 PARP14 FBXO6 RGPD4 EIF2AK2 PDCD1LG2 SIGLEC1 HERC5 IFI44 EXOC3L1 MOB3C STAT2 HELZ2 ETV7 LIPM RIGI TRIM22 SERPING1 IFI44L IFIT3 RSAD2 MX1 OAS3 UBE2L6 TRIM69 SPATS2L DTX3L SECTM1 CD274 GBP6 TAP1 CCL2 IFIH1 PLSCR1 OASL STAT1 LY6E CMPK2 IFIT5 EPSTI1 TRIM38 CETP DDX60L IFIT2 NTNG2 BATF2 GBP1 OTOF TOR1B CFAP97D1 CCL8 CIMAP1B EFHC1 SAMD9L PML OAS1 TYMP CCR1 IFI35 ZCCHC2 PARP9 IFI16 APOL6 FCGR1A ISG15 IFI6 RUMY4 LAP3 IFIT1 METTL17 SHISA5 CACNA1E IRF7 GBP2 SMTNL1 DDX60 APOL1

Column: JEM_20210915_TableS5.docx-1-Gene
Caption: [AUC] and accuracy on pooled cohort datasets with independent validation (Fig. S5 C and **Table S5**)  shows the TB12 signature reduction and corresponding performances in the pooled dataset and Kaforou independent dataset and the TB12 gene list and ranks according to TB versus LTBI and TB versus OD distinctions  Click here for additional data file
Genes (11): APOL4 SEPTIN4 DHRS9 ETV7 BATF2 CD96 AAK1 FAM20A ASPHD2 ARHGEF9 CTSB

Column: JEM_20210915_DataS1.xlsx-FILT_NNC_Incipient_vs_Ctrl_47-Symbol; JEM_20210915_DataS1.xlsx-FILT_NNC_Incipient_vs_Ctrl_47-ID; JEM_20210915_DataS1.xlsx-FILT_NNC_Incipient_vs_Ctrl_47-Symbol_1
Caption: of the different clinical phenotypes of the TB contacts as they progressed to TB (**Data S1**)  shows DEG lists with Metacore enrichment for incipient TB, subclinical TB, and clinical TB shown in Fig. 2 B  Click here for additional data file
Genes (46): AXL CXCL10 CCL2 IRF7 SDC3 LGALS3BP TIMM10 SIGLEC1 P2RY6 MARCO IFI6 MSR1 C1QB C1QC LCN8 SEMA6B PCGF2 EPHB2 SAMD4A SERPING1 IGSF9B MMP19 NEIL3 H2AC8 RUFY4 BATF2 SCT EXOC3L1 LGALS2 C2 DOC2A MRPL23 C1QA COL23A1 ETV7 ISG15 FBXO39 AHRR PHLDA3 MT2A POU5F2 PNMA5 HESX1 UPK3A TCN2 IFITM3

Column: JEM_20210915_DataS1.xlsx-FILT_NNC_Subclin_vs_Ctrl_233-Symbol
Genes (205): CDCA2 FHIP1A TJP2 IFIT2 CLEC6A FANCA LAMP3 GBP5 TG AFF1 TEDC2 SKA3 APOL1 CDCP1 CMPK2 RIGI GPRC5D EGR3 H1-4 KIF18B RTP4 ZCCHC2 PYCR1 SCO2 EIF2AK2 C1QB OR52K2 MYBL2 HERC5 OAS3 TARM1 NBEAL1 GADD45G SLC71A1 XAF1 COL5A2 INHBB IGSF9B SECTM1 C2 DMC1 DTL AFF2 H2AC21 TNFAIP6 RMI2 ALDH1A2 SOCS1 CD274 APOL6 IFIT5 ANKRD22 MGAM2 GALNT4 MKI67 TRMT9B IFI35 MCM10 FAM20A H2AC20 CENPM MRPL23 CDC45 GPR141 PARP14 KCNN3 P2RY14 ISG15 BATF2 SCARF1 FOLR3 ASPHD2 STAT1 H4C3 H4C1 AUNIP TNFSF13B CEACAM1 PLSCR1 CD177 STIL RRM2 TP73 LHFPL2 OLFM1 OASL DHRS9 PARP9 H2BC18 C1QA TK1 ZBED6 IFIH1 IFI6 MZB1 NCAPG ETV7 H1-5 H3C3 BIRC5 MSLN PKMYT1 NFAT5 H4C2 LONRF3 TPGS1 KREMEN1 SERPING1 TNFRSF17 H4C5 MESP1 FCGR1A DDX60 ZBTB20 BHLHA15 SAMD9L NXPH3 HTRA1 CLEC4D CMTM1 DOCK4 MT2A CEP295NL CALHM6 RNF213 IFI27 GRIN3A ATF3 KLHL11 ATXN7 SDC3 JCHAIN PDCD1LG2 H1-3 TAS2R31 NBPF20 H2BC17 ZNF66 CDT1 SIPA1L2 GBP2 GLDC TAS2R3 FBXO6 CDC6 CDC42EP2 TRIM34 AIM2 SH2D4A RSAD2 C1QC SPC25 TIMM10 MELK HSPA12B RAB39A TYMP SLC2A14 KIAA0825 IRF7 CACNA1E GBP4 CDC25C GRAMD1B CDC20 AOC1 SLCO4A1 H4C6 TRIM22 FLACC1 IFITM3 CHAC1 AP5B1 PML GBP1 DIAPH3 DRC8 NRN1 TYMS SPACA3 H3C2 LY6E EPSTI1 TICAM2 POU5F2 HMMR CIMAP1B TAS2R60 STX11 IFIT3 NEIL3 GBP6 EXOC3L1 HELZ2 UBE2L6 CCDC144A APOL4 CEP55 SMIM1 GRIN3B CLCN4 CCNB2 FOXM1 KIR2DL4 KIF4A
